Source: Rummagene, which extracts columns of genes from supplementary tables. Genes are given as human symbols even where the study used another organism, and not in the table's order.

Genes (8): DDX3X, HMGA1, IFIH1, IRF3, MAVS, STING1, TBK1, TLR4
Column: 41467_2025_60221_MOESM4_ESM.xls-Figure_3a-Figure_3a

Paper: PMC12130237
